Paper: PMC9467415
Source: Rummagene, which extracts columns of genes from supplementary tables. Genes are given as human symbols even where the study used another organism, and not in the table's order.

Column: aging-14-204231-s003.xlsx-工作表1-Supplementary_Table_2_The_ALKB_family_associated_co-expressed_molecules_in_BRCA
Caption: Axon guidance, ECM-receptor interaction, protein digestion, and absorption, PPAR signaling pathway (Figure 4 and **Supplementary Tables 2**)
Genes (388): SHISA2, CELF4, TMEM26, CYP4Z1, UGT2B11, NRK, SLC40A1, IL6ST, LRP1B, VGLL1, CYBRD1, PCDHGA9, MAN2A1, C6, ENTPD3, FAM184B, GFRA1, SERINC5, CYP4F22, EBF2, RUNX1T1, LRRC31, GCSAML, CNTNAP2, DDR2, COL6A6, COL10A1, LRRC4C, HABP2, ROPN1B, PLCXD3, THSD7A, CA9, ST8SIA6, BNC2, SOWAHA, ZSCAN23, DACH1, TPSAB1, SLC18A2, NHSL2, ASPHD1, FREM1, GPR158, IGF1, AR, GALNT15, PHYHD1, TLR3, SORCS2, PCSK1N, CCL14, MYH11, SBSN, ACER2, SELP, RALGAPA2, F7, AREG, TPSB2, CLMP, UNC5C, MS4A2, CCL21, CYP2B6, F2RL2, FCER1A, SCARA5, PCDHGA12, PCDH19, SYT9, GPR174, AKAP12, SERPINA11, TP63, HMCN1, FLRT3, FBN1, NR2F1, C4A, DLL3, THBS4, SFRP2, CCDC170, FLRT2, PRAME, ABCB1, SPON1, ADAM23, FGF10, COL3A1, ZBTB16, TLL1, SIGLEC6, IL33, SPDEF, C7, TFAP2B, HORMAD1, CPED1, SEMA3C, SVEP1, C1QTNF7, DUSP9, PARD3B, ESR1, PCDH7, ERBB4, OGN, GLYATL1, MICAL2, ITGBL1, DDC, TNC, ABCC11, GFRA3, P2RY10, KLK4, BPIFB1, TNFRSF11B, RELN, ACTL8, NAV3, PIGR, MFAP4, SNURF, JCHAIN, FABP4, FOXA1, PIP, PRKG1, SCN7A, MAGEA6, CTSG, ZFPM2, SCGB1D2, SHISA9, ELOVL2, TDRD9, SCN2B, TSHZ2, CDC20B, TRARG1, ASPN, PI16, SEMA3D, AK5, ROPN1, BICC1, ADAMTS16, TMEM132C, CES1, CYP4X1, CNTN1, TLX1, CCDC80, TMEM45B, RAB27B, TAOK1, ABCA6, FSD1, NCAM2, MS4A1, AMPH, ECM2, ANGPTL1, CAPN13, CLSTN2, NCOA2, ADIPOQ, SLC6A4, DDI2, NBEA, DOC2B, CLCA2, LAMA2, ABCA9, PDE3A, FAT4, SRARP, DNAH5, SCGB2A2, ADAMTS15, TOX3, SLC26A3, DPT, THSD4, CLDN19, ANKRD30A, GALNT5, BCAS1, ALDH1A2, CD84, LRRC15, PODN, KCNE4, PIK3CG, MAST1, MSLN, ADCY5, TMC5, RASEF, HTR2B, VCAN, TNNT2, PTGER3, SLIT2, CTTNBP2, TBC1D9, CCN4, ZIC1, PCDHGB7, ABAT, HCAR1, EN1, ADAMTS12, HGF, CFAP57, MXRA5, UHMK1, INPP4B, MMP3, TTYH1, CHL1, STK32B, PCK1, FSIP1, AGR2, MS4A7, CACNA1D, SLC16A6, PLIN4, BAIAP2L2, COL8A1, ADAMTS2, AMIGO2, VGF, COL11A2, CCR4, KCNH1, SLC24A2, MAGEA3, ABCC8, NBEAL1, TENM3, RGS22, SLC44A4, ANKRD30B, PCDHA6, PRICKLE2, SEMA3E, HGD, PRND, ZNF366, LRRN4CL, ARHGEF38, GXYLT2, PLIN1, POSTN, CEACAM6, TENM2, LRG1, SHISA6, RAPGEF6, SORCS1, NOSTRIN, ACOX2, BANK1, PGM5, MAPT, TFF3, AGR3, SLC7A2, NLGN4X, AFF3, SDR16C5, FAT3, MKRN3, GREM2, NFATC2, CDKL5, CX3CR1, GALNT10, A2ML1, TNXB, RBMS3, PWWP3B, ADH1B, KIRREL1, CT83, VWA2, SEMA5A, CYP4B1, PTPRT, NKX2-5, GRPR, GREB1L, TNIK, FOXD1, SIX3, IL7R, NEK5, RANBP3L, ECRG4, ROR1, EDIL3, SLITRK6, CAPN8, ALOX15B, COL17A1, CLIC6, THSD7B, BMPR1B, GUCY1A2, CILP, SCUBE2, HPX, P2RY12, MCTP1, MAN1A1, KERA, OSMR, KCND3, CYP21A2, CLEC3A, PCDH8, PLXNC1, PLCL1, COL14A1, PREX2, NTN4, ART3, NEK10, HMGCS2, LEP, CAVIN2, CHRDL1, EPHA3, F13A1, PGR, CYP4F11, ABCA8, GP2, COL4A6, CYSLTR1, SYT17, AOX1, SIDT1, OMD, PALM2AKAP2, MMRN1, AVPR1A, SFRP4, PTPRG, CD36, HS6ST3, ABI3BP, TFF1, MSI1, MUCL1, NAT1, KLHDC7A, MAMDC2, CACNA2D1, DCN, IQGAP2, CD300LG, ARHGAP20, MLPH, PRG4, ZFHX4, ITGA8, UGCG, CPA3, CA12, B3GALT5, ACKR1, MEOX2, SLC1A1, LY6D, IL33R, CCL19, CHRNA6, PIEZO2, TNN, SLIT3, HOXB13, MAOB

Column: aging-14-204231-s002.xlsx-相关性-Supplementary_Table_1_The_correlations_between_each_ALKBH_member_in_breast_cancer; aging-14-204231-s002.xlsx-p值-Unnamed_0
Caption: may predict the different combination of substrates for the ALKBH family (Figure 3B and **Supplementary Table 1**)
Genes (9): FTO, ALKBH6, ALKBH5, ALKBH2, ALKBH7, ALKBH3, ALKBH4, ALKBH1, ALKBH8
